Paper: PMC12263829 (part 6 of 6)
Gene lists read by software from the paper's tables and supplementary files (Rummagene). Names were converted to human gene symbols, whatever the organism studied; row order is not kept.

Column: 41467_2025_61725_MOESM12_ESM.xlsx-FigS4c-FigS4c_bottom_right
Genes (1238): AADAT, ABCC4, ABHD10, ABL1, ABL2, ABLIM1, ABTB2, ACAT2, ACTR2, ACVR1, ADA, ADAMTS12, ADD3, ADGRA2, ADGRE5, ADGRL1, ADK, ADRA1D, ADSL, AFAP1, AFTPH, AGFG1, AGO3, AHCTF1, AHCYL2, AKAP8L, AKIRIN2, AKR1C3, ALCAM, ALDH9A1, ALG5, ALX4, AMOTL1, ANKMY2, ANKRD11, ANKRD13A, ANKRD50, ANKS1A, ANXA1, AP3M1, AP3S1, APBB2, APCDD1, ARB2A, ARHGAP17, ARHGAP18, ARHGAP23, ARHGAP26, ARHGAP35, ARHGAP5, ARHGEF10L, ARHGEF6, ARID1A, ARID1B, ARID5B, ARK2N, ARL6IP5, ARMC8, ARRB1, ARV1, ASAP1, ASAP2, ASCC3, ASPH, ASXL1, ATAD1, ATF7, ATF7IP, ATG13, ATG7, ATL3, ATOH8, ATP11B, ATP11C, ATP1B1, ATP2A2, ATP6V1B2, ATP8B1, ATP9A, ATRX, ATXN1, ATXN7, AUTS2, AVL9, B4GALT5, B4GALT6, BACH1, BAD, BAG3, BARD1, BASP1, BAZ2A, BBX, BCAT1, BCL2L13, BCL9L, BCOR, BCR, BIN1, BIRC6, BMAL2, BMPR1A, BNC1, BOK, BRD7, BRF2, BRIP1, BTBD7, BYSL, C14orf132, C1D, C21orf91, C4orf46, C8orf58, CABLES1, CACHD1, CACNA2D1, CALCOCO2, CALD1, CAMK1D, CAMK2D, CAMKK1, CAND1, CAP1, CAP2, CASD1, CASK, CAST, CAV1, CBFA2T2, CBLB, CBLL1, CBX6, CCDC50, CCDC6, CCDC80, CCDC85C, CCDC91, CCND1, CCNY, CCSER2, CD109, CD248, CD276, CD44, CDC123, CDC14B, CDC40, CDC42EP4, CDC42SE2, CDCA2, CDCA7L, CDH2, CDK14, CDK5RAP1, CDKAL1, CDKN1A, CDON, CDS2, CENPF, CENPU, CEP55, CEP57, CERT1, CFAP97, CFLAR, CGRRF1, CHD1, CHD2, CHD7, CHN1, CHRAC1, CHUK, CHURC1, CILK1, CIT, CITED2, CKS1B, CLASP1, CLCN3, CLEC16A, CLIC1, CLIP1, CLNS1A, CLSPN, CLTC, CLVS2, CMSS1, CMTR2, CNEP1R1, CNOT12, CNP, CNTRL, COA1, COG3, COL12A1, COL21A1, COLGALT2, COMMD9, COX10, COX19, COX7A2L, CPE, CPT1A, CRACD, CRBN, CRCP, CREB1, CREB3L1, CREBL2, CRIM1, CRKL, CRTC1, CSNK1G1, CSTF2T, CTBP2, CTCF, CTIF, CTNNB1, CTNNBL1, CTPS2, CUEDC1, CUL1, CWC22, CWC27, CYB5B, CYRIA, DAGLA, DAPK1, DAPK3, DBR1, DCAF16, DCK, DCLK2, DCLRE1A, DCPS, DCTD, DCUN1D1, DDR2, DDX31, DENND2B, DENND3, DEXI, DHTKD1, DHX35, DHX36, DIAPH3, DIMT1, DIP2B, DLX1, DNAAF2, DNAAF5, DNAJB11, DNAJB6, DNAJC12, DNAJC13, DNAJC25, DNMBP, DOCK10, DOCK9, DPYSL2, DRAM1, DST, DUSP4, DUSP5, DUSP7, DYNLT1, EDIL3, EEFSEC, EEIG2, EFCAB14, EFHD2, EFNA5, EFR3A, EGFLAM, EGFR, EGLN1, EHD4, EIF2AK3, EIF2S2, EIF3H, ELK3, ELOVL6, ELP6, EMB, EMCN, ENAH, ENC1, ENOX2, ENSA, EOLA2, EPB41, EPC2, EPG5, EPHA2, EPHA4, EPHA5, EPHB4, EPM2AIP1, EPN2, EPS15, EPS15L1, ERC1, ERCC6L, ERI1, ERLIN1, ERP44, ERRFI1, ESCO2, ESF1, ETS1, ETS2, ETV1, ETV3, EXO1, EXOC1, EXOC4, EXOC6, EXOC6B, EXOSC7, EXT1, EXT2, EXTL3, EYA3, F2R, F2RL2, FAF1, FAM107B, FAM120AOS, FAM13A, FAM162A, FAM199X, FAM20C, FAM222B, FAS, FASTKD1, FAT1, FAT3, FAT4, FBLIM1, FBN1, FBN2, FBXL17, FBXO38, FBXO42, FBXO8, FBXW7, FCHSD2, FDX1, FERMT2, FGD6, FHIP2A, FHL3, FHOD1, FILIP1L, FLNB, FLT1, FMNL2, FMR1, FNBP1, FNDC3B, FOCAD, FOSL1, FOSL2, FOXK1, FOXO3, FOXP1, FOXP4, FRYL, FTO, FURIN, FYN, FZD3, FZD8, GAB2, GALNT10, GALNT11, GALNT14, GALNT7, GARRE1, GAS2L3, GBF1, GCLM, GCN1, GGNBP2, GIGYF2, GIT1, GIT2, GLCE, GLG1, GLI2, GLI3, GLRX, GNA12, GNAI1, GNB1, GNG11, GNG12, GOLM1, GOSR1, GPC4, GPC6, GPD2, GPHN, GPR161, GPSM2, GRAMD4, GRWD1, GTF3C3, GULP1, H2AZ2, H6PD, HABP4, HACD3, HAT1, HBEGF, HDAC5, HDAC7, HDAC8, HEG1, HERC1, HERC4, HERPUD2, HIP1, HIPK1, HIPK2, HIVEP1, HIVEP3, HMCES, HMCN1, HNRNPA2B1, HOOK1, HOOK3, HOXD13, HOXD9, HS6ST1, HSD17B4, HSF2, HSPA13, HTT, HUS1, HUWE1, HYCC1, IFFO1, IFFO2, IFI16, IFT81, IGF1R, IGF2BP3, IKZF2, IL1RAP, IL6R, IL7R, IMMP1L, IMPDH1, INO80C, INO80D, INPP1, INPP4A, INPP4B, INPP5A, INPP5F, INSR, IPMK, IPO5, IQGAP1, IRS1, ITGA6, ITGAE, ITPRIP, ITSN1, IWS1, JAK1, JAKMIP2, JARID2, JMJD1C, JUN, KANSL1, KAT6B, KAZN, KCNE4, KCTD10, KCTD15, KCTD20, KDM2B, KDM4B, KIAA1549, KIF11, KIF13B, KIF3B, KIF3C, KIF5B, KIFC3, KIT, KLF12, KLF6, KLHL13, KLHL2, KLHL5, KLHL7, KRT18, LAMC1, LANCL2, LARP4, LARS2, LBH, LBR, LDB1, LDLR, LEMD2, LEMD3, LIFR, LIMK1, LIMS1, LIPA, LITAF, LMAN1, LMNA, LMO7, LPAR1, LPP, LRBA, LRFN5, LRIG1, LRP1B, LRP5, LRP6, LRRC20, LRRC8A, LRRC8C, LYPLAL1, LYRM4, LZIC, MACF1, MAD2L2, MADD, MAFG, MAML2, MAMLD1, MAP1B, MAP1LC3B, MAP3K1, MAP3K13, MAP3K5, MAP4K3, MAP4K4, MAP4K5, MAP7D1, MAPDA, MAPK14, MAPK1IP1L, MAPK8, MAPK8IP1, MAPKAP1, MAPRE2, MARCHF4, MARCHF6, MARK3, MARK4, MAST2, MAT2A, MATR3, MAVS, MB21D2, MBLAC2, MBNL1, MBNL2, MBNL3, MBOAT2, MCL1, MCUR1, MDFI, MDFIC, MDN1, MECR, MED13L, MED27, MED8, MEGF9, MEIS1, MELK, METTL16, METTL5, METTL8, MEX3A, MFHAS1, MFN2, MGLL, MGMT, MGST3, MIA3, MID1, MIDEAS, MIPOL1, MKLN1, MLH3, MMADHC, MME, MMP16, MMS22L, MOSPD2, MRPL32, MRPL54, MRPL57, MRPS10, MRRF, MSI2, MSL2, MSL3, MTCH2, MTCL1, MTERF1, MTF2, MTHFD1L, MTHFD2, MTMR1, MTMR6, MTR, MTRR, MYH10, MYLIP, MYO10, MYO1C, MYOF, NAA16, NAA60, NACC1, NACC2, NAV1, NAV3, NCAM2, NCDN, NCK2, NCKAP1, NCKAP1L, NCOA1, NCOA2, NCOA4, NCOR2, NCS1, NDEL1, NDFIP1, NDST1, NDST4, NDUFA12, NDUFS4, NEDD4, NEDD4L, NEFM, NEGR1, NEO1, NETO2, NFAT5, NFIA, NFIB, NFIC, NFKB1, NGDN, NHSL1, NIBAN1, NIBAN2, NLK, NMD3, NME7, NMI, NOC3L, NOP10, NPAS2, NPR3, NPTN, NRCAM, NREP, NRF1, NRG1, NRP1, NSMCE1, NSMCE2, NT5DC3, NT5E, NTAN1, NTNG1, NUBPL, NUCKS1, NUDCD1, NUDT9, NUFIP2, NUMB, NUP205, NUP214, NUP35, OCIAD2, OCRL, OGDH, OGT, OLFML2A, OPA3, ORAI1, ORC5, OSBPL9, OSMR, OTUD6B, OXSR1, P3H1, PACSIN2, PAFAH2, PAIP1, PAK1, PAN3, PAPPA, PAPSS2, PARVA, PATL1, PAWR, PAX3, PCDH10, PCMTD2, PCSK6, PDCD6IP, PDCL, PDE1A, PDGFC, PDHX, PDIA5, PDLIM5, PDS5A, PDXK, PDZD8, PELI1, PEPD, PEX14, PFKFB3, PGAM5, PGD, PGM2, PGPEP1, PGRMC2, PHACTR2, PHC1, PHC2, PHF14, PHF2, PHF3, PHLDB2, PHLPP1, PHTF2, PI4K2A, PICALM, PIEZO2, PIGC, PIGN, PIK3C2A, PIK3CG, PIK3R1, PIP4K2A, PKN2, PKNOX1, PKP1, PKP4, PLA2G12A, PLCB1, PLD1, PLEC, PLEKHA2, PLEKHO1, PLOD2, PLSCR1, PLXDC2, PLXNA1, PLXNB2, PMAIP1, PMM2, PMS1, POLA2, POLDIP3, POLL, POLR1A, POLR3A, POLR3K, PPCDC, PPM1A, PPM1F, PPP1R15A, PPP1R15B, PPP1R18, PPP1R37, PPP1R9A, PPP2CB, PPP2R2A, PPP2R2D, PPP6C, PPTC7, PRDM10, PRDM15, PRDM2, PREP, PREX1, PRKAA1, PRKAR1A, PRKCA, PRKCE, PRKD1, PRMT3, PRMT9, PRPF38A, PRR5L, PRRC2B, PSD3, PSMD1, PSMD12, PSMD14, PSMG2, PSPC1, PTAR1, PTBP2, PTDSS2, PTGR3, PTK2, PTPN1, PTPN14, PTPN4, PVR, PWWP2A, PWWP2B, QDPR, QKI, QRSL1, QSER1, QTMAN, R3HCC1, RAB11FIP1, RAB14, RAB18, RAB21, RAB2A, RAB30, RAB31, RAB8B, RABIF, RAC1, RAI1, RALB, RALGAPA2, RANBP3, RAP2B, RAPGEF1, RAPGEF2, RAPGEF6, RARG, RASA2, RASA3, RASSF8, RBBP8, RBM11, RBMS1, RBMS2, RBMS3, RCAN1, RCC1, RDX, RECK, REEP3, REPIN1, RERE, RGS3, RHBDF2, RHOBTB3, RIC8A, RIC8B, RIN2, RIPK2, RMDN3, RNF13, RNF145, RNF182, RNF216, RNF217, RNF24, RNF4, ROBO1, ROCK1, ROR2, RPE, RPGRIP1L, RPL13, RPL35A, RPL4, RPRD1A, RPS6KA2, RPS6KA3, RRAS2, RRBP1, RREB1, RRP8, RSBN1L, RTCB, RTKN, RUSC2, RWDD1, RYBP, RYK, S100A10, S1PR3, SALL1, SALL2, SAMD5, SASH1, SATB2, SAXO6, SBNO2, SCAMP1, SCAPER, SCFD2, SCN8A, SDC2, SDCBP, SEC11C, SEC24D, SEC61G, SEMA3A, SEMA3C, SEMA3D, SEPHS2, SERINC5, SERTAD2, SESTD1, SET, SF3B3, SGCE, SGK1, SH2B3, SH3BGRL2, SH3BP2, SH3BP4, SH3GLB1, SH3KBP1, SH3PXD2A, SH3PXD2B, SH3RF1, SHQ1, SHROOM2, SHROOM3, SHTN1, SIAH2, SIK2, SIK3, SIPA1L1, SIRAL1, SKI, SLAIN1, SLAIN2, SLC10A7, SLC12A7, SLC15A4, SLC16A9, SLC20A2, SLC25A13, SLC25A17, SLC25A36, SLC26A11, SLC2A13, SLC31A1, SLC35D1, SLC38A12, SLC39A8, SLC6A6, SLC7A1, SLC7A11, SLC7A5, SLC9A1, SLC9A7, SLX4, SLX9, SMAGP, SMAP1, SMARCA2, SMG1, SMIM15, SMIM19, SMIM3, SMOX, SMYD4, SNRNP48, SNX13, SNX24, SNX30, SNX9, SOCS4, SORT1, SOS2, SOX6, SP1, SPG21, SPIRE1, SPRED1, SPRED2, SPRY2, SPSB1, SPTBN1, SPTLC2, SREK1IP1, SRFBP1, SRGAP1, SRP68, SRP9, SRSF5, SRSF7, SSBP2, SSR3, ST3GAL1, ST3GAL2, ST6GAL1, STAG1, STAM, STAMBPL1, STAT3, STAU1, STAU2, STEAP1, STEEP1, STK10, STK3, STK32B, STK40, STMN1, STOM, STRN, STRN3, STX1A, STX7, STX8, STXBP4, STXBP5, STXBP6, STYX, SUCLG2, SUGT1, SUPT20H, SUPV3L1, SVBP, SVIL, SYDE1, SYK, SYNE1, SYNJ2, SYT1, TAB3, TAF1A, TAMM41, TANC1, TAOK3, TBC1D1, TBC1D15, TBC1D2, TBC1D22A, TBC1D22B, TBC1D4, TBC1D5, TBC1D7, TBL1X, TCEAL8, TCF7L1, TCF7L2, TCP11L1, TDP1, TEAD4, TENM1, TENM2, TENM3, TET3, TEX10, TEX2, TEX264, TFDP1, TFDP2, TGFB2, TGFBRAP1, TGIF1, TGIF2, THAP4, THUMPD2, TIAL1, TIMP3, TIPARP, TJAP1, TJP1, TLE3, TLE4, TLK1, TLL1, TM7SF3, TMEM135, TMEM167A, TMEM201, TMEM233, TMEM245, TMEM260, TMEM39B, TMEM65, TMEM68, TNFRSF1A, TNRC6B, TOB2, TOP1, TOPBP1, TOR1AIP2, TOX2, TPP2, TRAF3, TRAF6, TRAFD1, TRAM2, TRAPPC12, TRAPPC3, TRAPPC9, TRHDE, TRIB3, TRIM2, TRIM32, TRIM38, TRIO, TRIT1, TRMT11, TRMT2B, TRPC4AP, TRPS1, TSC22D1, TSC22D3, TSEN15, TSPAN14, TSPYL1, TSPYL4, TTC27, TTC28, TTL, TTLL4, TTLL5, TTLL7, TUBB6, TWF1, TYW1, TYW5, UACA, UBA6, UBASH3B, UBE2H, UBE2J1, UBE2T, UBE3C, UFC1, UFL1, UGGT2, UNC13B, UQCC1, USP10, USP13, USP25, USP31, USP32, USP37, USP54, UTP14C, UTRN, VANGL1, VAPB, VASN, VASP, VAX1, VEZT, VGLL3, VGLL4, VPS13A, VPS13D, VPS54, VSTM2L, WASF1, WDR20, WDR26, WDR33, WDR35, WLS, WNK1, WSB2, WWC2, WWC3, WWTR1, XPNPEP1, XPR1, YAP1, YEATS2, YJU2B, YKT6, YLPM1, YWHAB, ZBED11, ZBED5, ZBTB17, ZBTB18, ZBTB38, ZBTB8A, ZC3H12C, ZC3H13, ZC3H3, ZCCHC3, ZCCHC7, ZDHHC2, ZDHHC21, ZDHHC6, ZFAND6, ZFHX3, ZFP1, ZFP64, ZFP69B, ZFP91, ZFYVE1, ZMIZ1, ZMYM4, ZNF106, ZNF121, ZNF217, ZNF275, ZNF32, ZNF395, ZNF407, ZNF428, ZNF449, ZNF532, ZNF618, ZNF622, ZNF638, ZNF678, ZNF697, ZNF704, ZNF777, ZNF827, ZRANB1, ZRANB2, ZRSR2, ZXDC

Column: 41467_2025_61725_MOESM12_ESM.xlsx-FigS5m-Unnamed_0
Genes (5): ATP8B2, GAPDH, NDUFA12, RPL32, ZEB2
